Paper: PMC5503239
Gene lists read by software from the paper's tables and supplementary files (Rummagene). Names were converted to human gene symbols, whatever the organism studied; row order is not kept.

Column: pone.0180454.s009.docx-0-Cardiac_β-adrenergic_Signaling_network
Caption: of DEGs responsible for the compared canonical pathways are reported in Fig 6 and **S1 Table**  Top canonical pathways and log fold change of the corresponding genes during developmental transition 1 (24-48hpf) and transition 2 (48-96hpf).(DOCX)  Click here for additional data file
Genes (144): ADCY2, ADCY6, ADORA2A, ADORA2B, ADRB2, AKAP1, AKAP13, AKAP9, AKT3, ATF2, ATP8A2, AVPR2, CACNA1A, CACNA1S, CAMK2A, CHRM3, CNGA1, CNGA3, CNGB1, CNR1, CREB1, CREBBP, CRHR1, DRD1, ENPP6, FGFR1, FGFR2, FRS2, GNA11, GNA12, GNA13, GNAI1, GNAO1, GNAQ, GNAT1, GNAT2, GNAZ, GNB1, GNB3, GNB5, GNG13, GNG3, GPER1, GRB2, GRIA1, GRIA2, GRIA3, GRIA4, GRID1, GRIK1, GRIK3, GRIK4, GRIN1, GRIN2A, GRIN2B, GRIN2D, GRM1, GRM4, GRM5, GRM6, GRM7, GRM8, GTF2B, GUCY1A1, GUCY1B1, GUCY2C, GUCY2D, GUCY2F, HCK, HRAS, IRS1, IRS2, ITPR1, ITPR2, ITPR3, KL, MAP2K1, MAPK1, MAPK3, MC1R, MC5R, MMP9, MPPE1, MRAS, NFKB2, NFKBIA, NPR1, NRAS, PDE10A, PDE11A, PDE1A, PDE1B, PDE1C, PDE3A, PDE4B, PDE6B, PDE6G, PDE8A, PDE8B, PDIA3, PIK3C2G, PIK3CA, PIK3R1, PLCB1, PLCD3, PLCE1, PLCG1, POLR2B, POLR2C, POLR2G, POLR2H, POLR2I, POLR2J, POLR2L, PPM1J, PPP1R14B, PPP1R14D, PPP1R3A, PPP2CB, PPP2R2B, PPP2R5A, PRKACA, PRKACB, PRKAR1A, PRKCA, PRKCB, PRKCD, PRKCE, PRKCG, RACK1, RAPGEF3, RAPGEF4, RELA, RLN3, RYR3, SHC1, SLC8A1, SLC8A2, SOS1, SRC, TBP, VEGFA, VIPR1, VIPR2

Column: pone.0180454.s009.docx-0-Calcium_Signaling_network
Genes (176): ABAT, ACTA1, ACTA2, ACTC1, ADCY2, ADCY6, AKT3, ATF2, ATP2B4, ATP8A2, BDKRB1, CABIN1, CALR, CAMK1, CAMK1G, CAMK2A, CAMKK1, CAMKK2, CASQ1, CHRNA1, CHRNA5, CHRNA6, CHRNA7, CHRNA9, CHRNB2, CHRNB3, CHRND, CHRNE, CNGA1, CNGA3, CNGB1, CREB1, CREBBP, DNM1, DNM2, ESR1, FGFR1, FGFR2, FLT4, FRS2, GABBR1, GABBR2, GABRA1, GABRA3, GABRA4, GABRA5, GABRA6, GABRB2, GABRD, GABRG1, GABRG3, GABRP, GABRR1, GABRR2, GABRR3, GAD1, GAD2, GNA11, GNAQ, GPR37, GRB2, GRIA1, GRIA2, GRIA3, GRIA4, GRIK1, GRIN1, GRIN2A, GRIN2B, GRIN2D, GRM1, GRM4, GRM5, GRM6, GRM7, GRM8, GUCY1A1, GUCY1B1, HDAC1, HDAC11, HDAC2, HDAC3, HDAC4, HDAC5, HDAC6, HDAC7, HDAC9, HRAS, HSP90AA1, HSP90AB1, HSPA5, HSPA8, HSPA9, IRS1, IRS2, ITPR1, ITPR2, ITPR3, KCNH2, KCNN1, KCNN2, KCNQ2, KL, LPAR4, MAP2K1, MAPK1, MAPK3, MEF2D, MRAS, MYH11, MYH2, MYH4, MYH7, MYH9, MYL2, MYL4, MYL6, MYL6B, MYL7, MYL9, NFATC1, NFATC4, NRAS, NSF, PDIA3, PDK1, PIK3C2G, PIK3CA, PIK3R1, PLCB1, PLCD3, PLCE1, PLCG1, PPP1R14B, PPP1R14D, PPP1R3A, PPP3CA, PPP3R1, PRKAA1, PRKAA2, PRKACA, PRKACB, PRKAR1A, PRKCA, PRKCB, PRKCD, PRKCE, PRKCG, PRKG1, RAPGEF3, RCAN1, RCAN3, RYR3, SLC32A1, SLC6A1, SLC6A11, SLC6A13, SLC8A1, SLC8A2, STUB1, TNNC1, TNNC2, TNNI1, TNNI2, TNNT1, TNNT2, TNNT3, TP63, TRPC1, TRPC4, TRPC5, TRPC6, UBQLN1, VEGFA, VEGFB, VEGFC

Column: pone.0180454.s009.docx-0-cAMP-mediated_signaling_network
Genes (187): ACTA1, ACTA2, ACTB, ACTC1, ACTG1, ADCY2, ADCY6, ADORA2A, ADORA2B, ADRB2, AKAP1, AKAP13, AKAP9, ATF2, ATP8A2, AVPR2, BDNF, BTK, CAMK1, CAMK1G, CAMK2A, CDK5, CDK5R1, CHRM3, CNGA1, CNGA3, CNGB1, CNR1, CREB1, CREBBP, CREM, CRHR1, DRD1, DRD2, DRD3, DUSP1, DUSP6, EGR1, ENPP6, FGFR1, FGFR2, FGR, FOS, FRK, FRS2, FYN, GABBR1, GABBR2, GLS, GLUL, GNA11, GNA12, GNA13, GNAI1, GNAO1, GNAQ, GNAT1, GNAT2, GNAZ, GNB1, GNB3, GNB5, GNG13, GNG3, GPER1, GRB2, GRIA1, GRIA2, GRIA3, GRIA4, GRID1, GRIK1, GRIK3, GRIK4, GRIN1, GRIN2A, GRIN2B, GRIN2D, GRIP1, GRM1, GRM4, GRM5, GRM6, GRM7, GRM8, HCK, HOMER2, HRAS, HRH3, HTR1D, IRS1, IRS2, ITGA2, ITGA5, ITGA6, ITGB1, JAK1, JAK2, KL, LAMA1, LAMA5, LAMC1, MAP2K1, MAPK1, MAPK10, MAPK11, MAPK13, MAPK14, MAPK15, MAPK3, MAPK4, MAPK7, MC1R, MC5R, MPPE1, MRAS, NFKB2, NGF, NGFR, NPY1R, NRAS, NTRK2, OPRD1, OPRM1, P2RY14, PDE10A, PDE11A, PDE1A, PDE1B, PDE1C, PDE3A, PDE4B, PDE6B, PDE6G, PDE8A, PDE8B, PIK3C2G, PIK3CA, PIK3R1, PLCG1, PPM1J, PPP1R14B, PPP1R14D, PPP1R3A, PPP2CB, PPP2R2B, PPP2R5A, PPP3CA, PPP3R1, PRKACA, PRKACB, PRKAR1A, PRKCA, PRKCB, PRKCD, PRKCE, PRKCG, PTK2, PTK2B, RACK1, RAPGEF3, RAPGEF4, RELA, RGS4, RHOQ, RHOU, RHOV, RND2, RXFP4, S1PR1, S1PR3, SLC17A8, SLC1A2, SLC1A7, SRC, SSTR3, STAT1, STAT2, STAT3, STAT4, STAT6, TNF, TNFSF10, VAV3, VIPR1, VIPR2, YES1

Column: pone.0180454.s009.docx-0-Genes_in_the_Cardiac_Hypertrophy_Signaling_network
Genes (155): ADCY2, ADCY6, ADRA1A, ADRA1B, ADRA1D, ADRB2, ADSS2, AKT3, ATF2, ATF6, ATP8A2, AURKA, BTK, CABIN1, CACNA1A, CACNA1S, CCNB2, CCNB3, CD28, CDC25B, CDK1, CHEK1, CKS1B, CREB1, CSNK1E, ELP1, FGFR1, FGFR2, FLT4, FRS2, FYN, GATA4, GNA11, GNA12, GNA13, GNAI1, GNAO1, GNAQ, GNAT1, GNAT2, GNAZ, GNB1, GNB3, GNB5, GNG13, GNG3, GRB2, GSK3B, GUCY1A1, GUCY1B1, GUCY2C, GUCY2D, GUCY2F, HAND1, HIPK2, HLA-A, HLA-DRB5, HRAS, HSP90AA1, HSP90AB1, IGF1, IGF1R, IKBKB, IKBKG, IRS1, IRS2, ITPR1, ITPR2, ITPR3, JUN, KL, MAP2K1, MAP2K6, MAP2K7, MAP3K10, MAP3K13, MAP3K14, MAP3K15, MAP3K3, MAP3K5, MAP3K8, MAPK1, MAPK10, MAPK11, MAPK13, MAPK14, MAPK3, MAPKAPK3, MEF2D, MRAS, MYL12A, MYL2, MYL4, MYL6, MYL6B, MYL7, MYL9, NFATC1, NFATC4, NFKB2, NFKBIA, NKX2-5, NRAS, PDE1A, PDE1B, PDE1C, PDIA3, PIK3C2G, PIK3CA, PIK3R1, PKMYT1, PLCB1, PLCD3, PLCE1, PLCG1, PLK1, PPP3CA, PPP3R1, PRKACA, PRKACB, PRKAR1A, PRKCA, PRKCB, PRKCD, PRKCE, PRKCG, PRKG1, RACK1, RCAN1, RCAN3, RELA, RHOQ, RHOU, RHOV, RND2, ROCK1, ROCK2, SLC7A1, SOS1, SRF, TGFB1, TGFB2, TGFB3, TGFBR2, TOP2A, TOP2B, VEGFA, VEGFB, VEGFC, WEE1, XPO1, YWHAB, YWHAE, YWHAG, YWHAQ
